Gene lists read by software from the paper's tables and supplementary files (Rummagene). Names were converted to human gene symbols, whatever the organism studied; row order is not kept.

Genes (20): ACSL4 AKR1C1 AKR1C2 AKR1C3 ALOX12 ALOX15 ALOX5 ATP5MC3 CARS1 CBS CD44 CHAC1 CISD1 CS DPP4 FANCD2 GCLC GCLM GLS2 GPX4
Column: 12885_2023_11589_MOESM1_ESM.docx-0-Table_S1_Sixty_ferroptosis-related_genes
Caption: Cancer Genome Atlas (TCGA) official website (https://portal.gdc.cancer.gov/). Sixty FRGs were retrieved from previous studies [**1**]  Additional file 1: Table S1. Sixty ferroptosis-related genes. Table S2. Eighteen FRGs differentially expressed between cancer and para-cancer normal tissues. Figure S1. The expression levels of TFRC (A) and SLC7A11 (B) for ChRCC between cancer and para-cancer tissues in the TCGA database. Survival curve of high and low expression groups of TFRC (C) and SLC7A11 (D) for the patients with ChRCC in the TCGA

Genes (20): ACO1 AIFM2 CRYAB EMC2 FDFT1 FTH1 GSS HMGCR HSBP1 HSPB1 LPCAT3 MT1G NCOA4 PHKG2 PTGS2 RPL8 SAT1 SLC7A11 TFRC TP53
Column: 12885_2023_11589_MOESM1_ESM.docx-0-Table_S1_Sixty_ferroptosis-related_genes_1

Genes (20): ABCC1 ACACA ACSF2 ACSL3 FADS2 G6PD GOT1 HMOX1 IREB2 KEAP1 NFE2L2 NFS1 NOX1 NQO1 PEBP1 PGD SLC1A5 SQLE STEAP3 ZEB1
Column: 12885_2023_11589_MOESM1_ESM.docx-0-Table_S1_Sixty_ferroptosis-related_genes_2

Genes (18): ACSF2 ACSL4 AKR1C1 AKR1C2 AKR1C3 ALOX12 ALOX15 ALOX5 CD44 CS DPP4 LPCAT3 MT1G NQO1 PEBP1 SLC7A11 TFRC ZEB1
Column: 12885_2023_11589_MOESM1_ESM.docx-1-Table_S2_Eighteen_FRGs_differentially_expressed_between_cancer_and_para-cancer_normal_tissues

Paper: PMC10634106
